Source: Rummagene, which extracts columns of genes from supplementary tables. Genes are given as human symbols even where the study used another organism, and not in the table's order.

Genes (17): BMI1 FLNB MT1E ETS1 MCM5 MMP2 RGS2 KDM4C PDGFB JAG1 EGFR PTBP1 MT1F EPB41L5 MT1M WNT5A FOXC2
Column: CAM4-7-5118.nxml--Unnamed_6
Caption: TGF‐β‐mediated EMT (Figure 4A,B). The top 20 over/underexpressed lncRNAs data is presented in Table S**1**  Differential lncRNAs and bioinformatics analysis of the top 20 possible regulatory mechanismsSymbolMMP2EPB41L5MT1FWNT5AETS1MT1EBMI1MT1MMCM5chr5:141971742‐142066060(−)KDM4CRGS2FOXC2chr9:137001209‐137025094(+)EGFRPTBP1FLNBJAG1PDGFB

Paper: PMC6198203
